Paper: PMC12137842
Source: Rummagene, which extracts columns of genes from supplementary tables. Genes are given as human symbols even where the study used another organism, and not in the table's order.

Column: 262_2025_4083_MOESM8_ESM.docx-0-Gene
Genes (5): CXCL13, TOX, ALOX5AP, PDCD1, RGS1
